Paper: PMC10117163 (part 3 of 3)
Source: Rummagene, which extracts columns of genes from supplementary tables. Genes are given as human symbols even where the study used another organism, and not in the table's order.

Column: supplemental_table7_ddac254.xlsx-Sheet_1-geneSymbol
Caption: previously published skeletal muscle transcriptomes derived from CDM postmortem tissue (Supplementary Material, Fig. S2, **Supplementary Material, Table S7**)  Click here for additional data file
Genes (32): ALPK3 ANK3 AP2A1 APBB3 ARFGAP2 ATP2A1 BEST3 BIN1 CACNA2D1 CAMK2B CLASP1 CLCN1 GRIP2 INSR KIF13A LDB3 LIMCH1 MAP4K4 MAPT MBNL1 MICAL3 MYH11 NEB NFIX PDLIM3 PDLIM7 RAPGEF1 SUN1 SYNE1 TNNT3 TOM1L2 TTN

Column: supplemental_table2_ddac254.xlsx-SE_Sig_Events-geneSymbol; supplemental_table2_ddac254.xlsx-SE_Sig_Events-GeneID
Caption: mis-spliced events (|ΔΨ| ≥ 0.1, false discovery rate (FDR) ≤ 0.05, n = 967, **Supplementary Material, Table S2**  Click here for additional data file
Genes (589): AAK1 ABCA10 ABCC1 ABCC5 ABCC9 ABI2 ABLIM1 ABLIM2 ABLIM3 ABRAXAS1 ACIN1 ACOT9 ACOX1 ACSS3 ACTN4 ACTR3B ACYP1 ADARB1 ADD1 ADGRD1 ADGRL2 AGRN AHDC1 AHI1 AK2 AKAP11 AKAP13 AKAP8 AKT1 ALKBH8 ALPK3 ANAPC4 ANGEL2 ANK1 ANK2 ANK3 ANKAR ANKRD10 ANKS1A AP1B1 AP1G1 AP2A1 APBB2 AQP7 ARFGAP1 ARFGAP2 ARHGAP17 ARHGAP21 ARHGAP44 ARHGEF10L ARHGEF11 ARHGEF40 ARHGEF7 ARID1B ARMC8 ARVCF ASB15 ASB8 ASCC2 ASPH ATAD3B ATP11B ATP2A1 ATP2B2 ATP6V1H ATXN7 AXIN2 BBX BCAS3 BCOR BEST3 BIN1 BLOC1S6 BLTP1 BLZF1 BPTF BTBD1 C19orf12 C1orf52 C2CD5 CA11 CAAP1 CAB39L CACNA1S CACNA2D1 CACNA2D3 CAD CALD1 CALU CAMK2A CAMK2B CAMK2G CAMLG CAMSAP1 CAPRIN2 CAPZB CARM1 CASP3 CBY1 CCDC77 CCNH CCPG1 CD151 CD36 CD99 CDC42BPA CDC42BPB CDK5RAP2 CELF1 CEP192 CEP57L1 CERS5 CFL2 CFLAR CHFR CIPC CLASP1 CLCN1 CLDN12 CLEC2B CLIP1 CLK1 CLK4 CLN6 CNEP1R1 COA1 COA8 COBLL1 COL16A1 COPS5 COPZ2 COX20 CREM CRTC1 CSDE1 CSNK1D CSNK1G1 CSTF2 CTC1 CYB5R4 CYP20A1 DCAF6 DCAF8 DDR1 DEPDC5 DGKH DGLUCY DHX30 DIAPH1 DICER1 DIP2C DLG1 DMD DNAJB4 DNM1L DNM2 DOCK9 DOP1A DTNA E2F6 EEF1D EEF2K EGFLAM EI24 EIF2D EIF4G1 EMSY EP400 EPN2 ERC1 EXD2 EXOC2 EXOC6B EXOC7 EXOG EXOSC3 FAM135A FAM193B FAM228B FBF1 FBRS FBXO31 FBXW11 FERMT2 FEZ2 FGD4 FGFR1 FGGY FHOD3 FILIP1 FMNL3 FNBP1 FRY FSD1L G6PC3 GAA GABARAPL1 GABPB2 GARNL3 GFPT1 GGT7 GLT8D2 GOLGA4 GPATCH4 GPSM2 GRAMD2B GRB10 GRIP2 GSE1 GTF3A GUK1 HECTD1 HFM1 HJV HNRNPM HOOK3 HP1BP3 HSCB HUWE1 ICMT IDS IFFO1 IFT38 IL32 ILF3 IMPDH2 INF2 INO80E INPP5B INPP5F INSR INTS10 IQSEC1 IWS1 JAG2 KANSL1 KANSL2 KCNQ5 KCNT1 KCTD9 KIAA0586 KIAA1191 KIF13A KIF1B KLC1 KLHL24 KLHL5 KMT2C KSR1 KYAT1 LAMA2 LAMA5 LDB3 LIMA1 LIMCH1 LIPE LMCD1 LPIN1 LPP LRCH3 LRIG3 LRRFIP1 LYRM1 LZTFL1 MACF1 MADD MAGI1 MAN2A2 MAP2K7 MAP3K4 MAP4K4 MAPDA MAPK8IP3 MAPKAPK5 MAPT MARK2 MAST4 MBD1 MBNL1 MBNL2 MBP MDM4 MEAF6 MEF2C METTL15 METTL25B MFF MGRN1 MICAL3 MINDY3 MINK1 MLH1 MLIP MLST8 MON2 MPDZ MPHOSPH9 MPRIP MROH1 MRPL55 MSANTD3 MSI2 MTFR1 MTSS1 MVD MXRA7 MYBPC1 MYCBP2 MYH10 MYH11 MYH14 MYO19 MYO1B MYO5A MYO5C MYO9A MYOM1 MYOT MYPN MYSM1 N4BP2L1 NADK2 NASP NCAM1 NCOA5 NDUFV3 NEB NF1 NFASC NFAT5 NFATC3 NFIX NIN NISCH NKAPD1 NRAP NREP NSFL1C NUMA1 NUP62 NVL OBSCN OBSL1 OCRL OPA1 OSBPL2 OSBPL6 OSBPL9 P2RX5 PABIR2 PABPC4 PACRGL PACSIN2 PACSIN3 PALLD PALM2AKAP2 PANK1 PARD3 PATZ1 PCMTD1 PCNX1 PCYT2 PDCD10 PDE4DIP PDLIM3 PDLIM5 PDLIM7 PDP1 PDPR PFKFB3 PHF8 PHKA1 PHKA2 PHKB PHLDB2 PHTF2 PHYKPL PI4KB PIGT PIKFYVE PIP5K1A PIP5K1C PITPNM2 PKM PLA2G6 PLPP1 POLL PPA2 PPARA PPFIA1 PPFIBP1 PPHLN1 PPIP5K1 PPM1A PPOX PPP1R12A PPP1R12B PPP1R9A PPP3CB PPP3CC PPP6R3 PREPL PRKAG1 PROSER1 PTCH1 PTPRM PTPRS PXN QTMAN R3HDM1 R3HDM2 RABGAP1L RALGAPA2 RAP2C RAPGEF1 RBFOX1 RBIS REPS1 REV3L RHBDD1 RILPL1 RNF146 RNF181 RNF7 RNMT RNPS1 RO60 RPL17 RREB1 RRP8 RSRP1 RTTN RUBCN RWDD3 RYR1 SAMD4A SCRIB SEC11A SEC16B SEC24B SEC31A SEC61A2 SECISBP2 SEMA3F SEMA3G SEMA6C SEPTIN11 SEPTIN2 SETD5 SFXN2 SGSM2 SH3D19 SIPA1L1 SIRT2 SLAIN2 SLC15A4 SLC25A13 SLC25A17 SLC25A33 SLC2A8 SLC44A2 SLC66A2 SLC8A3 SLK SLMAP SMARCA2 SMARCA4 SMG7 SMPDL3A SMTN SMYD1 SNAPC5 SNX6 SOCS7 SORBS1 SORBS2 SPAG9 SPATS2 SPEG SPOP SRCAP SRGAP3 SRRM2 SSH2 STAC3 STAU2 STING1 STK40 STRBP STRN4 SUCO SUGP2 SUN1 SUPT20H SVIL SYNE1 SYNJ1 SYNRG TACC2 TANC2 TAPT1 TARBP1 TARS2 TBC1D1 TBC1D14 TBC1D15 TBC1D24 TCF7L2 TEP1 THAP5 THAP6 THBS3 THOC5 THRB THTPA TJAP1 TM2D1 TMEM11 TMEM183A TMEM184B TMEM260 TMEM63B TMOD4 TMTC1 TMTC4 TNIK TNNT1 TNNT3 TOM1L2 TPD52L2 TRA2A TRDN TRIM55 TRMT2B TRO TSC2 TSC22D2 TTC28 TTC7B TTN TXNL1 TXNL4A UBE2D3 UBP1 UBR4 UCKL1 UNC13B UPF3A UPK3A USP28 USP47 USP54 USPL1 VEGFA VPS13D VPS29 VPS39 VPS72 WASF3 WASHC2C WDR20 WDR59 WDR7 WDSUB1 WNK1 XPNPEP3 XRRA1 YBX3 YWHAB ZBTB20 ZCCHC4 ZDHHC16 ZFAT ZFYVE21 ZMIZ1 ZMYND11 ZNF202 ZNF267 ZNF383 ZNF438 ZNF519 ZNF532 ZNF561 ZNF655 ZNF678 ZNF7 ZNF772 ZNF875 ZSCAN21

Column: supplemental_table6_ddac254.xlsx-Sheet_1-geneSymbol; supplemental_table6_ddac254.xlsx-Sheet_1-GeneID
Caption: in others (i.e. MBNL1 e5, CLCN1 e7a, CLASP1 e19) (28,38,44) (Fig. 2C and D, **Supplementary Material, Table S6**)  Click here for additional data file
Genes (32): ALPK3 ANK3 AP2A1 APBB3 ARFGAP2 BIN1 CACNA2D1 CAMK2B CLASP1 CLCN1 COPS5 FHOD3 GRIP2 INSR KIF13A LDB3 LIMCH1 LRRC14 MAP4K4 MAPT MBNL1 MYH11 NEB NFIX PDLIM3 PDLIM7 SOCS7 SORBS1 SUN1 TNNT3 TOM1L2 TTN

Column: supplemental_table9_ddac254.xlsx-CaseVsControl-ensembl_gene_id; supplemental_table9_ddac254.xlsx-CaseVsControl-external_gene_name
Caption: cohort whereby over 90% of the 180 genes identified were significantly upregulated (Fig. 5A, **Supplementary Material, Table S9**)  Click here for additional data file
Genes (83): ABLIM1 ACTC1 ADCY8 ADGRG4 ADGRV1 AKNAD1 ALX4 APC2 BEX2 BTNL8 CDH2 CDNF CEACAM16 CHGB CIMIP2B COL19A1 COL21A1 CUX2 CXADR DLEU7 DNAH10 DNAH11 EDA2R ELAVL2 EPS8L2 FAM169A FAM240C FST FXYD4 GALNT17 GDF11 HAP1 HPGD IGFL4 IGSF22 INHBE IRF6 KCNA1 KLHL4 KRT80 LRTM1 LTK MED12L MS4A8 MYBPC2 MYH1 MYH15 MYH3 MYH6 MYL4 NHLH2 NNAT NTMT2 NWD1 OSTN P2RY6 PAX1 PCLO PHOSPHO1 PKP2 PREPL PRKCZ RHOD RPS6KA6 SAMD11 SCG2 SHANK1 SLC14A2 SLC24A2 SLC4A3 SNAP25 ST8SIA2 TAS1R3 TCEAL7 TCF23 TDO2 TDRD1 TMEM63C TMT1B TNFRSF12A TP73 ZDHHC22 ZNF385C

Column: supplemental_table9_ddac254.xlsx-DM1vsAdCo-ensembl_gene_id
Caption: cohort whereby over 90% of the 180 genes identified were significantly upregulated (Fig. 5A, **Supplementary Material, Table S9**)  Click here for additional data file
Genes (124): ABCG2 ABLIM1 ABTB3 ACSM5 ADAMTS1 ADAMTS16 ADCY8 ADGRG4 ADGRV1 AKNAD1 ALX4 APC2 ATP2A1 ATP2B2 B4GALNT3 BEGAIN BEX2 BTC BTNL8 C10orf62 C10orf67 C14orf132 CCDC8 CCN1 CDH2 CDKN1A CDNF CEACAM16 CFH CHGB CHRNA1 CIMIP2B CLCF1 CNTN3 COL21A1 COL25A1 CREB5 CUX2 CXADR CYP26B1 DLEU7 DNAH10 DNAH11 DSEL DUSP4 DYNLT4 EDA2R EFCAB7 EGR3 ELAVL2 EMX2 EPS8L2 ERBB3 FAM169A FAM240C FER1L6 FST GADD45A GALNT17 GALNT8 GDF11 GPC3 GRPR HAP1 HOGA1 HPGD ID4 IRF6 ITGB8 KCNA1 KLHL3 KLHL4 KRT80 LOC400499 LRRC4 MED12L MYBPC2 MYH1 MYH10 MYH6 MYL4 NCAM1 NHLH2 NTMT2 NWD1 OSTN OTUD1 PAPPA2 PCLO PHF21B PHLDA1 PHOSPHO1 PKP2 PNMA8A PREPL PRKCZ PRSS12 RASSF9 RPS6KA6 SAMD11 SCG2 SESN3 SH2D1B SHANK1 SLC24A2 SLC4A3 SMAD9 SNAP25 SNX7 SOX11 ST8SIA2 SUSD4 SYN1 TCEAL7 TECTA TGFB2 TIAM2 TMEM200A TMEM63C TMT1B TNFRSF12A TP73 ZDHHC22 ZNF385C

Column: supplemental_table9_ddac254.xlsx-DM1vsAdCo-external_gene_name
Caption: cohort whereby over 90% of the 180 genes identified were significantly upregulated (Fig. 5A, **Supplementary Material, Table S9**)  Click here for additional data file
Genes (123): ABCG2 ABLIM1 ABTB3 ACSM5 ADAMTS1 ADAMTS16 ADCY8 ADGRG4 ADGRV1 AKNAD1 ALX4 APC2 ATP2A1 ATP2B2 B4GALNT3 BEGAIN BEX2 BTC BTNL8 C10orf62 C10orf67 C14orf132 CCDC8 CCN1 CDH2 CDKN1A CDNF CEACAM16 CFH CHGB CHRNA1 CIMIP2B CLCF1 CNTN3 COL21A1 COL25A1 CREB5 CUX2 CXADR CYP26B1 DLEU7 DNAH10 DNAH11 DSEL DUSP4 DYNLT4 EDA2R EFCAB7 EGR3 ELAVL2 EMX2 EPS8L2 ERBB3 FAM169A FAM240C FER1L6 FST GADD45A GALNT17 GALNT8 GDF11 GPC3 GRPR HAP1 HOGA1 HPGD ID4 IRF6 ITGB8 KCNA1 KLHL3 KLHL4 KRT80 LRRC4 MED12L MYBPC2 MYH1 MYH10 MYH6 MYL4 NCAM1 NHLH2 NTMT2 NWD1 OSTN OTUD1 PAPPA2 PCLO PHF21B PHLDA1 PHOSPHO1 PKP2 PNMA8A PREPL PRKCZ PRSS12 RASSF9 RPS6KA6 SAMD11 SCG2 SESN3 SH2D1B SHANK1 SLC24A2 SLC4A3 SMAD9 SNAP25 SNX7 SOX11 ST8SIA2 SUSD4 SYN1 TCEAL7 TECTA TGFB2 TIAM2 TMEM200A TMEM63C TMT1B TNFRSF12A TP73 ZDHHC22 ZNF385C

Column: supplemental_table9_ddac254.xlsx-CDMvsPeCo-external_gene_name
Caption: cohort whereby over 90% of the 180 genes identified were significantly upregulated (Fig. 5A, **Supplementary Material, Table S9**)  Click here for additional data file
Genes (14): ALAS2 CEBPD CHAC1 IGSF22 INHBE KRT10 MS4A8 MT1E MYH15 PAX1 PKP2 S100A8 S100A9 SATB2

Column: supplemental_table9_ddac254.xlsx-Adolescent-2-ensembl_gene_id; supplemental_table9_ddac254.xlsx-Adolescent-2-external_gene_name
Caption: cohort whereby over 90% of the 180 genes identified were significantly upregulated (Fig. 5A, **Supplementary Material, Table S9**)  Click here for additional data file
Genes (43): ABLIM1 ACTC1 APC2 BTNL8 CDH2 CDNF CHRNA1 CIMIP2B COL19A1 DNAH10 DUSP15 EDA2R ELAVL2 FAM169A FXYD4 GDF11 IGFL4 INHBE KEL LRGUK MLLT11 MS4A8 MSX2 MYH3 MYL6B NAP1L2 NES OSTN P2RY6 PHF21B PKP2 POU2AF2 PPM1E RCBTB1 SATB2 SF3A3 SLC14A2 TDRD1 THRSP TMEM63C TMT1B ZDHHC22 ZNF385C

Column: supplemental_table3_ddac254.xlsx-Sheet_1-geneSymbol; supplemental_table3_ddac254.xlsx-Sheet_1-GeneID
Caption: the 50 SE events most differentially spliced between affected and control groups (Fig. 1C, **Supplementary Material, Table S3**)  Click here for additional data file
Genes (34): ALPK3 ANK3 AP2A1 ARFGAP2 ARHGEF10L ATP2A1 BIN1 CACNA2D1 CAMK2B CLASP1 CLCN1 COPS5 FBXO31 GRIP2 INSR KIF13A LDB3 LIMCH1 MAP4K4 MAPT MBD1 MBNL1 MYH11 NEB NFIX OBSCN PDLIM3 PDLIM7 SOCS7 SYNE1 TJAP1 TNNT3 TOM1L2 TTN

Column: supplemental_table4_ddac254.xlsx-SE-geneSymbol; supplemental_table4_ddac254.xlsx-SE-GeneID
Caption: and alternative 3′ splice sites (A3SS) (|ΔΨ| ≥ 0.1, FDR ≤ 0.05) (Fig. 2A, **Supplementary Material, Table S4**)  Click here for additional data file
Genes (441): AAK1 ABCB8 ABCC1 ABCC5 ABCC9 ABLIM1 ABLIM2 ABRAXAS1 ACACA ACOT9 ACOX1 ACTN1 ACTN4 ACTR3B ADD1 ADGRD1 ADGRL2 AKAP13 AKAP8 ALPK3 ANGPTL1 ANK1 ANK2 ANK3 ANKAR ANKRD10 ANKS1A AP1B1 AP1G1 AP2A1 APBB2 APBB3 ARFGAP2 ARHGAP17 ARHGAP44 ARHGEF10L ARHGEF40 ARHGEF7 ARID1B ARVCF ASB15 ASB8 ASPH ATAD3B ATP2A1 ATP2B2 ATP6V1H ATXN7L2 AXIN2 BBX BCAS3 BEST3 BIN1 BLOC1S6 BLTP1 BRCA1 BTBD1 C19orf12 C2CD5 CAAP1 CACNA1S CACNA2D1 CADM1 CADM2 CALD1 CALU CAMK2A CAMK2B CAMK2G CAPRIN2 CAPZB CARF CARM1 CASP3 CCDC7 CCNH CCPG1 CD151 CD36 CD99 CDC14B CDC42BPB CELF1 CFAP44 CFL2 CHFR CLASP1 CLCN1 CLIP1 CLK4 CLN6 CNEP1R1 COA1 COA8 COG3 COL16A1 COL4A4 COPS5 COPZ2 COX20 CRTC1 CSNK1D CSTF2 CTBP2 CYP20A1 DCAF6 DCAF8 DDR1 DHX30 DIAPH1 DIP2C DNM1L DNM2 DOCK9 DONSON DOP1A DROSHA DTNA DTYMK E2F6 EEF1D EEF2K EGFLAM EIF4G1 ENKD1 EP400 EPB41L3 ERC1 EXD2 EXOC6B EXOC7 FAM13A FAM193B FAM228B FBRS FBXO31 FBXW11 FERMT2 FEZ2 FGD4 FGFR1 FGGY FHOD3 FILIP1 FMNL3 FNBP1 FRS2 FRY FSD1L G6PC3 GAA GAB2 GGT7 GLT8D2 GOLGA4 GPAT2 GRAMD2B GRB10 GRIP2 GSE1 GTF3A HECTD1 HFM1 HNRNPM HOOK3 HP1BP3 HSCB ICE2 IFT38 IGSF3 IL32 ILF3 IMPDH2 INF2 INPP5F INSR INTS10 IQSEC1 ITGA7 JADE2 JAG2 KANSL1 KCNQ5 KCNT1 KCTD9 KIAA0586 KIAA0825 KIAA1191 KIF13A KIF1B KLC1 KLHL24 KSR1 KYAT1 LAMA2 LAMA5 LDB3 LIMCH1 LMO7 LPIN1 LRRC14 LRRFIP1 LYRM1 LZTFL1 MACF1 MAN2A2 MAP3K4 MAP4K4 MAPDA MAPK8IP3 MAPT MARK2 MBD1 MBNL1 MBNL2 MDM4 MEAF6 MEF2C MEGF8 MESD METTL15 MFF MGRN1 MICAL3 MINK1 MLH1 MLIP MLLT1 MPDZ MPHOSPH9 MROH1 MSANTD3 MSI2 MTERF4 MTFR1 MTMR2 MTSS1 MVD MXRA7 MYBPC1 MYCBP2 MYH10 MYH11 MYH14 MYO5C MYO9A MYOT NAA16 NADK2 NASP NCOA5 NDUFC1 NDUFV3 NEB NFAT5 NFIB NFIX NISCH NRAP NREP NSFL1C NUMA1 NUP62 OBSCN OBSL1 OPA1 OSBPL2 OSBPL6 PABIR2 PACRGL PACSIN2 PACSIN3 PALLD PALM2AKAP2 PARD3 PC PCNX1 PCYT2 PDE4DIP PDLIM3 PDLIM5 PDLIM7 PDP1 PDPR PHKA1 PHKA2 PHLDB2 PICALM PIGT PIKFYVE PIP5K1C PKM PLA2G6 PLK3 PLPP1 PPA2 PPARA PPFIA1 PPFIBP1 PPHLN1 PPIP5K1 PPOX PPP1R12A PPP1R12B PPP3CC PPP6R3 PREPL PRH1 PRKAG1 PRKD1 PTCH1 PTPRM R3HDM1 R3HDM2 RABGAP1L RALGAPA2 RALGPS1 RAPGEF1 RDH13 REV3L RHBDD1 RILPL1 RNF181 RPGRIP1L RPP40 RREB1 RRP8 RTTN RUBCN RWDD3 RYR1 SAAL1 SAMD4A SCRIB SEC16B SEC61A2 SEMA3F SEMA3G SEMA6C SETD5 SGSM2 SIRT2 SLAIN2 SLC25A13 SLC25A17 SLC25A33 SLC2A8 SLC44A2 SLC8A3 SMARCA2 SMG7 SMPDL3A SMTN SMYD1 SNX6 SOCS7 SORBS1 SORBS2 SPAG9 SPEG SRCAP SRGAP3 SRRM2 SRSF7 SSBP3 SSH2 STAC3 STAU2 STK40 STRBP STRN4 SUCO SUGCT SUGP2 SUN1 SVIL SYNE1 TACC2 TAF1C TARBP1 TBC1D1 TBC1D14 TBC1D15 TBC1D24 TFDP2 TGIF1 THAP6 THBS3 THBS4 THOC5 THTPA TJAP1 TMEM183A TMEM184B TMEM260 TMEM263 TMEM63B TMOD4 TMTC4 TNIK TNNT3 TNS1 TOM1L2 TPD52L2 TRIM55 TRMT1 TRO TSC2 TSPOAP1 TTN TXNL1 TXNL4A UBE2D3 UBP1 UBR4 UNC13B UPF3A UPK3A USP54 VEGFA VPS39 VPS72 WASF3 WDR59 WDR7 WDSUB1 WNK1 XRRA1 YBX3 ZBTB25 ZFYVE21 ZNF267 ZNF438 ZNF519 ZNF532 ZNF551 ZNF559-ZNF177 ZNF561 ZNF569 ZNF783 ZNF875

Column: supplemental_table4_ddac254.xlsx-MXE-geneSymbol; supplemental_table4_ddac254.xlsx-MXE-GeneID
Caption: and alternative 3′ splice sites (A3SS) (|ΔΨ| ≥ 0.1, FDR ≤ 0.05) (Fig. 2A, **Supplementary Material, Table S4**)  Click here for additional data file
Genes (129): ABLIM1 ABLIM2 ACOX1 ADA ARFGAP2 ARHGEF40 ATP6V1H BCL2L11 BEST3 BIN1 C1orf167 C2CD3 CACNA1S CALU CAMK2G CCT2 CDK5RAP2 CEACAM19 CLASP1 CLCN1 CMIP CNKSR1 COL4A4 CYP20A1 DEPDC5 DNAJC10 DNM2 DOCK9 DRC8 DTNA EIF4A2 ERAP2 EXOC7 FAM193B FAM228B FASTKD1 FBLN7 FGD2 FHOD3 FRA10AC1 GAK GALNT7 GLS GMPR2 GOLGA3 GPATCH8 GRIP2 HNRNPM INSR JAG2 KIF13A LDB3 LPP LRRFIP2 MACF1 MAP4K4 MAPT MAST2 MBNL1 MEAF6 MEF2C MEF2D MICAL3 MLIP MLXIPL MON2 MTFR1 MYBPC1 MYO5C MYPN NBPF10 NCAM1 NEB NFIB NFIX NPRL3 NRAP NUMA1 OBSCN PALM2AKAP2 PATJ PCYT2 PDLIM3 PDLIM7 PIKFYVE PKM POLR3B PPHLN1 PPIL6 PPIP5K1 PPP1R9A PTPRM QKI RAD52 RPS6KL1 SH3PXD2A SLC25A13 SLC2A8 SLC7A6 SLC8A3 SMPDL3A SMYD1 SORBS1 SOS1 SPAG9 SPIDR STIM1 STYXL1 SUN1 TACC2 TMEM245 TNNT3 TOM1L2 TRA2A TRPV2 TSPAN9 TTN ULK3 UNC13B UNKL USP45 USP54 VEGFA WASF3 YBX3 ZBTB20 ZMYND11 ZNF619 ZNF91

Column: supplemental_table4_ddac254.xlsx-A5SS-geneSymbol; supplemental_table4_ddac254.xlsx-A5SS-GeneID
Caption: and alternative 3′ splice sites (A3SS) (|ΔΨ| ≥ 0.1, FDR ≤ 0.05) (Fig. 2A, **Supplementary Material, Table S4**)  Click here for additional data file
Genes (39): ACSF2 ADD1 ARHGEF40 ATP1B4 BICD1 BLTP1 CEP170 CLK4 DEF8 ETF1 EYA4 INTS11 ITGA7 KIF21A LAS1L MFF MKNK1 MLXIPL MRTFB NAP1L1 NCOR2 NDUFA10 PACRGL PARN PCBP4 PCNT PLK3 RPS6KB2 SOCS7 SYTL2 THBS4 TMEM134 TPP2 TSC2 UBE2J2 ULK3 VEGFA ZSCAN5A ZXDC

Column: supplemental_table4_ddac254.xlsx-A3SS-geneSymbol; supplemental_table4_ddac254.xlsx-A3SS-GeneID
Caption: and alternative 3′ splice sites (A3SS) (|ΔΨ| ≥ 0.1, FDR ≤ 0.05) (Fig. 2A, **Supplementary Material, Table S4**)  Click here for additional data file
Genes (37): ABI3 AHDC1 AKAP7 ANK2 ANO8 APBB3 BRCA1 C2CD3 CAMK2B CAMK2D CAMTA2 DEPDC5 ECM2 ENAH EXOC7 FAM193B GRIP2 ISOC2 JAK1 LETMD1 MGRN1 PABIR2 PPP1CA QKI RBM33 RNF181 SIRT2 SLC43A3 SLC44A2 SMTN SPEG STXBP4 SUGP2 TJAP1 TNNT3 TRMU ZNF195
